Paper: PMC12990659
Source: Rummagene, which extracts columns of genes from supplementary tables. Genes are given as human symbols even where the study used another organism, and not in the table's order.

Column: 13287_2026_4924_MOESM7_ESM.xlsx-S14-Supplemental_Table_S14_List_of_differentially_expressed_genes_in_D18_and_D60_groups
Genes (1150): SSTR5, SLC47A2, SLC47A1, DRD4, SLC35F4, CMA1, AKR1C3, GNG13, GPR39, PRR15L, GRHL2, PTPRN2, LGALS7B, GRIK4, POU3F3, OLFML1, LRCOL1, HAS2, PKD1L2, LRRC63, LMO3, ASPDH, CCDC184, GAD1, HEYL, NCALD, TGM4, DLX5, UPK3BL2, S100A11, MTSS1, LMX1A, XAGE2, HOXB5, PTGIR, RGS8, SLCO2A1, KCNN4, GRIN2A, SPP1, FSTL4, C11orf21, ARHGEF15, TMEM132B, HOXA3, CD53, CYP2J2, KCTD16, PAEP, SLC7A10, HNF1B, DIRAS2, TPSG1, RET, DPEP3, CITED1, PITPNM2, SELPLG, IGFLR1, KLF17, ABCA6, RLN2, CORO2B, OLFML2A, RIPOR2, RGS16, MCTP2, VGLL1, KLHDC8A, TNFRSF14, SHROOM4, ACKR4, KCNIP1, SCN7A, IL18, PLCH2, TMEM278, HOXB3, SLC6A18, GDF15, PCDHGA7, EDNRB, KCNQ5, RPE65, GUCY1A2, CEBPD, PHYHIPL, ABCD1, SLC60A1, SLC6A9, SLCO4C1, OTOGL, SLC26A7, GOLGA6L2, S100A10, LAMC2, CHRM3, OPTC, MGAT4D, RBAK-RBAKDN, PRKCH, H2BC12, PLXNB3, MAP3K21, EBI3, PRSS3, IL32, PRR15, H3C6, WNT2B, DNAJB13, SYT12, TSLP, FAM124A, FABP6, ASCL5, LOX, CRB3, SLPI, GRP, RFTN2, GJD2, POU3F4, SMIM18, ZNF648, TNNC1, WNT16, B3GAT1, CXXC4, ADGRG5, CNTN2, CDH23, MYL4, ELF4, VAX1, CEND1, SOX1, SACK1B, MYRFL, TMEM132D, GSTO2, PLAT, CYP4A11, KCNH7, PRICKLE4, ATP1B4, OTOS, TUBB1, GOLGA8N, CYP21A2, PAX7, HTR2A, GAL, FABP7, GOLGA7B, CYP19A1, HAPLN1, S100A6, SLC22A1, SDSL, OAF, MMP9, MUC4, ATP13A5, CHDH, B3GALT2, BMP8B, SGCG, RGS5, ATP10B, PAPPA, SLC39A12, BRSK2, NTN1, TMEM100, ALX1, GDF10, TM4SF18, SNAI2, PDE11A, WIF1, H2BC5, APOL6, TP53I11, HTR1D, ARL5C, ADAM28, TDRD9, USP17L2, SAXO1, SPARCL1, TNFRSF11B, WAS, GPR160, AJAP1, RAET1G, KDR, TLR4, TGM3, DRICH1, GBP3, VSIG1, GRID2, RCSD1, BTAF1, EPHA5, HSPB7, HOXB9, CAPSL, KCNK17, CREG2, CCK, SP5, PPP1R3G, TGFB1, TMEM130, S100P, S1PR3, DCX, GPC4, ATP6V1C2, GPR37, XCR1, ICAM4, ZNF114, GCNT4, DOCK5, C7, PRRG4, TBPL2, PATL2, CLMP, NTNG2, USH1C, SEC11C, ALDH1A3, C5orf46, GPI, FRZB, DEF6, GARIN1A, CPA6, XK, PCDHA1, MACC1, SERTM2, H4C11, ACOT11, ERVV-2, C1QL4, NIPAL1, EPO, TNNI1, LGI4, MAP3K7CL, ADCY10, CDKN1A, C10orf95, FGF3, DUSP26, TENT5B, CFP, SH3GL2, MAP1LC3B2, GLRA2, SPINK1, B4GALNT1, BRINP2, RIBC2, FZD9, CPSF4L, SPATA45, SMIM43, TLCD4, SP6, UNC5B, PEAR1, LRRC3B, RGS9BP, HOXB6, ITGA8, LCP1, TTBK1, PABPC3, SLC9A9, ADGRD1, GASK1A, CDH13, TRIM22, RPEL1, CBY2, IKZF3, CCR6, IFIH1, MUC19, MANEAL, POU3F2, CYBB, GSTA1, KRT17, PCSK1N, FOXB1, KCNA4, AGAP2, AKR7L, ACVR1C, ARRDC2, TIPE3, PDZD4, CALB1, CLDN2, RHBDL2, ZNF185, MOV10L1, GLIS1, CCDC116, ADAD2, CRX, H4C8, SP140L, ST6GALNAC2, NLRP1, CA4, COLEC12, ADRA1B, RASGRF2, ITGB1BP2, CRYGS, TFAP2A, PCDHA5, FOS, MGARP, FYB2, CLU, VWC2, SMPD3, PLA2G4D, PIWIL1, LHX6, FLT1, RFTN1, MAPK8IP2, FOXG1, WDFY4, CFTR, ADM, BHMT, ABCA1, CPB2, RGS10, SLC37A1, TYR, SOX21, OSMR, TMEM215, CCM2L, KIF5A, DHRS2, PCOLCE2, F3, XKR9, WSCD1, GPR78, AKR1D1, FGD5, DENND1C, SLC67A1, ADAMTSL1, ARSI, FOXI2, MAP7D2, ZNF385C, GJA8, CIDEA, ABCC3, NRSN1, CPA1, CELF3, SCN1A, PADI1, NGFR, GMNC, ANKRD18A, RAB7B, NUTM2B, HS3ST3B1, RYR2, HLA-DMB, SLC22A31, ARHGAP10, IMPG2, VEPH1, ASCL1, VIPR2, SLC10A5, NAGS, VDR, THBS2, ISLR, FREY1, MRPS6, TNFRSF9, CHST2, ISG20, ZHX2, ESAM, F13A1, ASPRV1, PATE1, VENTX, MGAT4C, RGR, GOLGA6C, TP63, POU3F1, ATAD3C, B3GNT7, BCL6B, PPIC, ARHGDIG, C3orf49, PKP3, C14orf180, NOX4, COL11A2, LGALS1, GAD2, DOC2A, CYP4V2, PRRX1, PKNOX2, CRB1, THSD7B, PLXNA4, CDH17, GLDN, MIP, SPINT1, GRHL3, MKRN3, COL1A1, IRF6, ACTN2, PRSS23, DIO3, TNFSF8, SSTR1, INHA, C1orf141, RHO, DNAJC5G, SGK1, MT1F, TMEM74B, RGS9, RASAL1, SGCA, NELL1, GDF9, CIROP, CIMIP2A, LRRC46, PCDHGB2, ANKRD13B, COL16A1, EGFL6, IRX5, SLC9A2, PAPPA2, SLC10A4, BHLHE40, SOX17, KPTN, TFEC, EPHA7, NAALADL1, SLC6A17, DRAM1, BARX2, RAMP3, IL20RA, DGKG, PRDM13, HSPB9, OR52N2, MET, VXN, RTL1, CFHR5, NANOS1, KIF6, EHD2, TBC1D3G, INHBA, DAW1, ACP5, ABCA7, C1orf116, HDC, PRR16, CD200R1, NCAM1, C1orf94, IQCN, NMU, IQCM, LAMC3, HAND1, PAX2, PRICKLE3, PDK1, IHO1, MCOLN2, COL9A3, GPRC5A, QRFPR, OR10A2, H2AC6, CFAP96, FGF5, SYCE3, AGT, DPPA5, CENPVL3, GRIN3A, CARD9, LRGUK, CNPY1, CP, GP1BA, APLN, FOXD2, LOC102724652, PRMT2IP, CRYAA, SULT1A4, ADGRA1, CDCP2, ESRP1, MATK, SMIM24, TUBB6, AURKC, F10, DRGX, TREH, HLA-DQA1, NDP, PXDC1, BNC2, WFS1, SLCO1A2, CALCA, CAVIN4, MANSC4, CATSPERH, IRX4, SCUBE2, TMEM102, XG, SCN2A, TMEM179, COL15A1, CLDN6, CRYGB, IMPG1, LPL, CALCOCO1, PSG8, CRYBB2, H3C4, ACTN3, THY1, TEDDM1, FUT5, BEAN1, MATN1, H1-8, GYS2, PAK5, B3GALT1, CACNA1D, WDR25, GPR35, CRH, SMOC1, ASTN1, PIK3R6, C1orf105, XKRX, RCAN3, EGFLAM, LINGO3, KCNJ5, CACNA1B, GRIN2B, ATF5, COXFA4L2, OMG, C22orf31, MYOCD, SLC4A4, WNT7B, HOXB4, CLDN9, RUBCNL, LOC107985729, TSPAN10, VPREB3, CBLN2, CRYGC, SRMS, FMO1, DLX1, KCNJ10, GJC2, SPHK2, CNMD, KLF7, SMC1B, ELOVL7, ZHX1-C8orf76, SLC6A13, TPPP2, GP6, FRMD7, CCL28, SEZ6L2, SEMA4A, DMGDH, GIPR, FAM153A, ANGPTL1, SCN4A, DLC1, KCNB2, DSPP, UGT8, MAP1A, NBPF4, KCNK15, DMRTC1, ID4, ELF3, ITGAX, CLEC18A, MS4A4E, CXCL12, OTP, KLHL4, CD22, TRIB3, CRYBA2, PRSS16, PLP1, DEFB109B, DUSP29, SCN2B, ASS1, SPDYE2B, TC2N, COXFA4L3, A4GNT, RDH8, NTRK1, NNAT, TMEM151B, SLC2A14, TSPO2, EIF3C, ST8SIA6, TFCP2L1, TRPV5, ADRA1D, KIAA2012, PIRT, OPCML, TEX13B, PFKFB4, EME2, CACNA2D4, CRHBP, MEP1B, FAM187A, GOLGA6A, CPLX3, P2RX1, COL21A1, INHBE, SLC35G5, CDCP1, DOCK8, STS, PKD2L1, ANXA4, CRYBB3, GOLGA8M, NRGN, MBOAT1, NIBAN1, ZDHHC23, MPZL2, ERICH2, PCED1B, MIXL1, ACADL, AQP1, TAS2R50, PCDHA3, SMIM5, CRYBB1, ACOT6, CA9, KRT7, CHMP4C, HMGCS2, FAM181B, PRSS36, PLEKHB1, ABLIM3, NCKAP5, TMEM74, CRYAB, THRB, DPF3, ATOH8, DNAJC22, GRIP2, NOXO1, PPP1R1B, FRMD3, FAM186A, CAV2, SH2D4A, TMEM198, CYP4X1, KRT39, ZIC1, PTPRE, LRP1B, PRKG2, ULBP1, NDNF, ELOA2, KRT19, SLC7A2, EPCIP, CALCRL, MLPH, TCEA3, ARSJ, COX4I2, EN2, MARVELD2, LGR6, MNMIP1, KCNJ6, OR10AG1, SLC2A3, NR5A2, SLC6A19, RANBP3L, IGSF11, KLF4, NXPH2, PRSS35, TXLNB, ZFPM2, RPP14, SHISA3, SCARA5, IGFN1, TKTL1, CATSPERT, EFCAB5, MMRN2, C17orf107, TNC, TEX26, FLVCR2, ATF3, ELANE, CD207, CEBPA, NRN1, GOLGA6D, SLC13A5, HSD17B2, NUPR1, LRRC37A, COL6A3, UGT2B7, LIPC, LSP1, AMN, ME3, CD209, KLHL35, RCAN1, KLF14, SORCS3, C2orf72, ABCA12, KERA, TXK, SPMIP2, STRC, KCNQ3, TTC39A, NFKBID, TXNRD3, DCLK1, DOK2, PCDHGA4, LRRC61, MUC16, SKOR1, TACR1, CLEC4F, MMRN1, CEACAM16, MROH7, SLC1A1, SLC35G2, STK32B, KY, RHOJ, ELMOD1, ADAMTS15, SLC6A20, TDRD12, LIM2, NRXN1, FLRT1, TTYH1, LHCGR, MIOX, ZFP92, GPR45, PGBDF, G6PC2, TMPRSS5, SSTR2, CXCL6, OSR1, TIMP4, ANKRD33B, CADM3, KCNK5, GNB4, PAX8, CCNO, SLN, TBX15, KCNE2, PDE4D, OR2A4, NPY4R, KIAA0040, VTCN1, TAS1R3, HTR1E, PTPRC, IL1A, HOXA5, FUT3, CCDC166, CDK5, SH2B3, KCNJ16, GLYCTK, SLC15A3, SYNM, SDR42E1, RAB20, RASSF4, PHLDA3, GABRP, LRRC55, IL15RA, C8orf76, DEGS2, LRRTM3, ANGPTL4, MAG, CATSPERQ, SPATA31E1, WNT8B, ATP4B, ECM1, CSF1R, LAMP3, DOCK10, LOC105376335, EPCAM, BHLHE41, ABCA4, GPX3, TAS2R3, LCN10, H2BC11, SPTBN5, ONECUT1, TRIM50, PCDH19, S100A4, CAMKV, SHC3, SCN3A, DPYD, ADM2, MPPED1, GDPD2, GREM1, DSC3, KLHL1, IGSF6, SLC5A12, ZDHHC22, RLBP1, EPHB1, SYNE3, PLP2, RNF224, PCDH15, TFR2, TMEM200B, FZD8, HMX1, VMO1, DRC1, SLC15A1, REC114, RAB3C, COL17A1, DGAT2L6, CFAP58, UCN2, H1-2, MAL2, SLC16A12, PNPLA7, SGSM1, POMC, ALX4, ASTL, HLA-DRA, RASD2, NLRP6, MYBPC2, HKDC1, GPM6B, ERBB3, BICDL2, NDRG1, C1orf210, RGSL1, XAF1, CAVIN1, MINAR2, ABTB2, ST8SIA1, CCDC177, INPP5D, NR2E1, HOXD4, CRMP1, ONECUT3, APC2, NPR3, AFAP1L2, MCF2L2, H2AC15, DSP, SHE, SLC52A1, PATE3, ANXA8L1, TRHDE, RNASE13, MUC5B, INSRR, ADAMTSL2, APBA1, WDR49, PAM16, ZFHX2, CORIN, SH2D6, DAPK2, IFIT2, TLX2, HBD, CHRNB2, CELA2B, SPRR2F, CLDN8, MYEOV, KCNK10, HOXC4, NT5E, TRNP1, MLKL, SLC5A1, LRRC52, CLEC18B, GPR150, CRYBA4, PLD5, TP53I3, EYA4, ENHO, CA12, LHFPL4, RBFOX1, CCDC187, GPR32, PLAU, CALCB, SFRP1, CTXND1, CDH1, PTGER4, SYNJ2, SYT4, SLC35F2, ELAVL4, SORBS2, ZNF385D, KCNQ4, EPHA3, C17orf78, RDH10, FOLR1, OLFML2B, ITGB4, XCL1, KCNMB2, PLA2G2A, ADAMTS14, CDKN2B, PTPRZ1, TESC, DDR2, GYPE, GSX2, SHISA9, HDGFL1, ITGB6, LIF, MTG1, NPPB, GRB7, RIPPLY3, RFPL1, CLDN11, TNFRSF12A, PDLIM3, SLFN11, C10orf105, RORB, TRIM38, SDCBP2, POTEE, ZFP36L2, ANKRD18B, PDE4B, COL8A2, RFX8, PFKP, CYP4Z1, IL7R, MPZ, S100A9, TAT, ADTRP, GDAP1, VAX2, MAP3K5, SEC14L6, APELA, AQP2, LRRC72, DDIT3, EPAS1, NECTIN4, IGSF23, NOCT, LDHAL6A, ZFP42, CAV1, KRT81, OLFML3, FIBCD1, SLC35G6, LRRN3, ERVW-1, LOC102724877, TGFBI, VWDE, ANGPT4, TGFBR2, TNFRSF6B, UBD, IGSF21, MPPED2, EGLN3, DNASE1L2, SLC7A11, LRRK1, PAX3, SIGLEC7, SLCO3A1, ACSM1, GJB3, DYTN, LOC102724594, MUSK, ATOH7, ARMC12, SLC16A6, MCOLN3, ADCY4, PNLDC1, RGMA, PCDH10, SPDYE2, TF, BMAL1, NMRK2, GPR6, CPN2, SMIM11, GLYAT, ABI3BP, P2RY12, SOX5, WNT3A, LOC100286986, NID1, CHST4, ANXA1, CYP1A1, ANTXRL, CRYBA1, BST2, DPP4, CCDC7, TRIB1, SMIM32
